Paper: PMC12738840
Source: Rummagene, which extracts columns of genes from supplementary tables. Genes are given as human symbols even where the study used another organism, and not in the table's order.

Column: 41540_2025_Article_618.nxml-Table_1-Unnamed_0
Genes (9): KRAS, PIK3CA, RB1, PTEN, NRAS, BRAF, SIN3A, ATM, TP53

Column: 41540_2025_Article_618.nxml-Table_1-Unnamed_1
Genes (20): CDK6, PTPN11, AMD1, PTK2, MDM2, MTOR, IMPDH2, PIK3CA, CDK2, NAMPT, BRAF, MAP2K1, PLK1, RAF1, PTGFR, USP1, PPM1D, PIK3CB, ATM, CHEK2

Column: 41540_2025_Article_618.nxml-Table_1-Unnamed_9
Genes (11): PTPN11, MDM2, ATM, USP1, PPM1D, NAMPT, PLK1, PIK3CA, RAF1, PTGFR, BRAF
